Source: Rummagene, which extracts columns of genes from supplementary tables. Genes are given as human symbols even where the study used another organism, and not in the table's order.

Genes (8): ANK3, CACNA1C, DRD2, MAP1A, MAPT, SHANK2, SMARCD1, VPS29
Column: NIHMS1812254-supplement-6.xlsx-Table_5B-Rare_variants_associated_with_other_brain_diseases
Caption: genes. We collected genome-wide association study (GWAS) data for multiple psychiatric disorders and traits (**Table S5**)

Paper: PMC9219592 (part 3 of 3)
